Paper: PMC9557226
Source: Rummagene, which extracts columns of genes from supplementary tables. Genes are given as human symbols even where the study used another organism, and not in the table's order.

Column: fcell-10-892616.nxml--Gene
Caption: obtained nine prognosis-related genes: ALOX5, APOC1, C1QA, C1QB, CD300A, CSTA, LAPTM5, LY96, and TYROBP (**Table 1**)  Kaplan–Meier survival analysis of 20 clinical trait-related genesALOX5APOC1BTN3A2C1QAC1QBCD163CD300ACST7CSTAHLA-DPA1HLA-DPB1ITGB2LAPTM5LY96MSR1PSMB9PTPRCRGS1TAP1TYROBP
Genes (20): C1QB, TYROBP, BTN3A2, CSTA, C1QA, PSMB9, CD163, CD300A, MSR1, ALOX5, LAPTM5, CST7, PTPRC, ITGB2, HLA-DPB1, LY96, HLA-DPA1, RGS1, APOC1, TAP1

Column: Table4.XLSX-Table_S4_high_RS-Table_S4_Correration_of_9_genes_and_molecular_markers_of_the_activated_dendritic_cells_in_the_high-risk_group
Caption: Click here for additional data file
Genes (26): CAPG, LY96, SPCS3, UBD, TREM1, TNFRSF6B, C1QC, VNN2, ACTR3, ALOX5, SNURF, ATP6V1A, TNFAIP2, TNFSF14, LAPTM5, TYROBP, APOC1, C1QB, SLA, CSTA, C1QA, HLA-DQA2, SRA1, SIGLEC5, TREML1, CD302

Column: Table4.XLSX-Table_S4_high_RS-Unnamed_1
Caption: Click here for additional data file
Genes (23): TREML1, RHOA, SLAMF9, C1QC, SIGLEC5, TYROBP, C1QA, ABCD1, CD302, SLC25A37, CD300A, VNN2, ATP5F1B, LY96, CSTA, ACTR3, LAPTM5, ATP5MG, TNFAIP2, SLA, C1QB, RAB1A, CAPG

Column: Table1.XLSX-Sheet1-Table_S1_The_genes_included_in_each_module
Caption: Click here for additional data file
Genes (129): SFRP1, SLC13A1, CP, CXCR4, ESRRG, LOXL2, OGDHL, FABP1, ADH6, TRIB3, CALB1, ADH1B, HLA-DPA1, VCAN, APOC1, DUSP9, EGF, EGLN3, G6PC1, PTPRC, FLT1, PTGER3, IGFBP3, CSTA, KNG1, TYROBP, CD163, CYP2J2, COL1A2, SAP30, GJA1, RNASET2, ATP6V1B1, C1QB, HEY1, CLIC5, SCD, VWF, TNFAIP6, HSD11B2, DIRAS2, LOX, SCARB1, PLOD2, CA9, IFI16, FABP6, NOL3, MAL, PNMA2, SLC12A3, ZNF395, TFAP2B, ENO2, CD36, SLC22A6, HK2, INHBB, GAL3ST1, HPD, ARL4C, SLC6A3, S100A2, COL4A3, DEFB1, AHNAK2, LAPTM5, VEGFA, ANGPTL4, PFKP, KCNJ13, SERPINA5, ID1, FGF9, NETO2, TGFBI, ALOX5, TYRP1, BIRC3, BTN3A2, FABP7, ACP3, CLCNKB, HLA-DQB1, CAV1, ALB, NPTX2, TMCC1, ALDH4A1, TMEM45A, DDIT4, FN1, C1QA, ALDOB, LY96, HRG, PCK1, TOX3, LAMA4, CCND1, SLC12A1, PGF, DEPP1, COL1A1, PLK2, STC2, ITGB2, ALDH6A1, CST7, PTHLH, PSMB9, ABAT, TACSTD2, CD300A, COXFA4L2, AZGP1, SCNN1A, CAV2, TAP1, CLDN8, EGFR, TIMP1, SLC13A3, PLCL1, RGS1, SPAG4, MSR1, UMOD, HADH

Column: Table5.XLSX-Table_S5_low_RS-Table_S5_Correration_of_9_genes_and_molecular_markers_of_the_activated_dendritic_cells_in_the_low-risk_group
Caption: Click here for additional data file
Genes (25): SIGLEC5, ATP5F1B, UBD, SLC25A37, LAPTM5, C1QB, SRA1, C1QC, CD302, TNFAIP2, CD300A, APOC1, VNN2, TNFRSF6B, CSTA, TREM1, TYROBP, TNFSF14, SLA, C1QA, RAB1A, ATP6V1A, TREML1, HLA-DQA2, ALOX5

Column: Table5.XLSX-Table_S5_low_RS-Unnamed_1
Caption: Click here for additional data file
Genes (23): VNN2, ATP5MG, SLA, CSTA, CD300A, C1QC, ABCD1, TNFAIP2, UBD, SIGLEC5, SLC25A37, CD302, TNFSF14, TREML1, LAPTM5, ATP6V1A, LY96, C1QB, TYROBP, C1QA, ACTR3, ATP5F1B, ALOX5
